Source: Rummagene, which extracts columns of genes from supplementary tables. Genes are given as human symbols even where the study used another organism, and not in the table's order.

Genes (14): CAMK2D, DIAPH1, ENO2, FLOT1, INSR, LIPE, PIK3CA, PLCB2, PRKAR1B, PTPRF, SMAD3, SOCS1, SOCS2, TGFBR1
Column: v1.xml-Table_4-Up_in_CON_only

Paper: PMC13674015
